Paper: PMC4662858
Gene lists read by software from the paper's tables and supplementary files (Rummagene). Names were converted to human gene symbols, whatever the organism studied; row order is not kept.

Column: EMBR-16-1394-s002.xlsx-qPCR_primers-Human_target_gene
Caption: comprehensive list of all siRNA oligos used in this study can be found in **Table EV1**  Table EV1  Click here for additional data file
Genes (15): CSPG4, EGLN1, EGLN2, EGLN3, FAP, HSF1, P4HA1, P4HA2, PLOD1, PLOD2, PLOD3, POSTN, SPP1, VDR, VIM
